Source: Rummagene, which extracts columns of genes from supplementary tables. Genes are given as human symbols even where the study used another organism, and not in the table's order.

Genes (16): GTF2I ATG5 PXK DGKQ SLC17A4 PTPN22 IL12A NMNAT2 STAT4 TNIP1 BANK1 TNFAIP3 TIMMDC1 IFIH1 CARMIL1 IL10
Column: lupus-12-1-s001.pdf-1-GENE

Genes (12): WDFY4 TYK2 UBE2L3 ETS1 IRF8 CLEC16A BLK SLC15A4 GRB2 ITGAM MSRA IRF7
Column: lupus-12-1-s001.pdf-2-FAM86BP3

Genes (47): RNASEH2C C1QB TNFAIP3 SLC7A7 SHOC2 ISG15 IFIH1 PSMB8 SAT1 PSMB9 TREX1 SOCS1 PRKCD PEPD DNASE1 ACP5 ADA2 PSMB4 C1S RIGI C1R TNIP1 RNASEH2B STING1 MAN2B1 TLR7 BANK1 PTPN11 NEIL3 C1QA SAMHD1 FASLG ADAR BLK CYBB RELA RAG2 LYN C1QC PSMA3 DNASE1L3 PSMB10 C4A RNASEH2A KRAS C4B C2
Column: lupus-12-1-s001.pdf-4-Gene

Genes (8): PSMA3 PRKCD SLC7A7 PEPD TREX1 NEIL3 C4A MAN2B1
Column: lupus-12-1-s001.pdf-5-Gene

Genes (37): IFIT3 EPSTI1 DDX60 IFI27 RTP4 SIGLEC1 IFI30 RSAD2 HERC5 SPATS2L LY6E IRF7 IFIT5 IFI44 LAMP3 GBP1 OAS3 IFIT1 CXCL10 FCGR1A CIITA PLSCR1 IFI44L OAS2 SAMD9 ISG15 USP18 IFI6 OASL IFIT2 SOCS1 HERC6 SERPING1 MX1 CXCL9 OAS1 IRF1
Column: lupus-12-1-s001.pdf-6-37_ISG

Genes (28): OAS1 IFIT2 EPSTI1 ISG15 DDX60 SPATS2L OASL CXCL10 IFI27 SIGLEC1 HERC5 MX1 IFIT3 IFI6 RSAD2 RTP4 IFI44L LY6E HERC6 IFIT1 LAMP3 OAS2 USP18 OAS3 IFI44 IFIT5 GBP1 SOCS1
Column: lupus-12-1-s001.pdf-6-28_ISG

Paper: PMC12161385
